Paper: PMC10864035
Source: Rummagene, which extracts columns of genes from supplementary tables. Genes are given as human symbols even where the study used another organism, and not in the table's order.

Column: ABPID9-000008-016108_1.nxml-TABLE_I-Gene
Genes (12): CEMIP, CEMIP2, HAS1, HAS2, HAS3, HPRT1, HYAL1, HYAL2, HYAL3, HYAL4, KLF4, SPAM1
